Paper: PMC8228425
Gene lists read by software from the paper's tables and supplementary files (Rummagene). Names were converted to human gene symbols, whatever the organism studied; row order is not kept.

Column: cells-10-01440.nxml--Gene_Symbol
Caption: and TGFβ-mRNAs. 7/38 mRNAs for identified interleukin genes significantly increased expression after rAION induction (**Table 4**)  List of interleukins with post-induction elevation > 2 fold (vehicle/naïve). Illumina sequence data for ONH are based on Deseq2-normalized (log2-fold relative levels) expressed in ONH RNA from individual naïve, mean naïve (n = 5), rAION-vehicle-induced and rAION-PGJ2-treated animals, using a cutoff of <3.4. Normalization is based on Trimmed Mean Values (TMM) and normalized by EdgeR-cpm function with a cutoff of 2. Naïve retina (tetina-N) and ischemic retina (retina-Isch) are from [19] and expressed in counts per million (CPM). The ratio of expression in ischemic retina/sham retina values are shown in the last column. The two greatest ratio changes in retinal conditions are shown in bold. The total list is found in Supplemental Data Table S1. NF: not foundIL6IL27IL24IL10IL3IL1bIL11
Genes (6): IL10, IL11, IL24, IL27, IL3, IL6
